Paper: PMC3575173
Gene lists read by software from the paper's tables and supplementary files (Rummagene). Names were converted to human gene symbols, whatever the organism studied; row order is not kept.

Column: v1.xml-Table_1-Gene
Genes (5): BRAF CDKN2A MITF NRAS PTEN
